Paper: PMC11561265
Gene lists read by software from the paper's tables and supplementary files (Rummagene). Names were converted to human gene symbols, whatever the organism studied; row order is not kept.

Column: 41525_2024_Article_431.nxml-Table_2-Nearest_gene
Genes (20): C16orf95, CALCRL, COL4A2, DEFB134, EFEMP1, EPN2, FANK1, GPM6B, HAAO, ICA1L, KLHL24, MFHAS1, NMT1, PLEKHG1, SALL1, SH3PXD2A, SLC2A12, TRIM47, VCAN, ZNF275

Column: 41525_2024_431_MOESM1_ESM.pdf-1-Nearest_gene
Genes (10): C16orf95, CALCRL, COL4A2, EFEMP1, GFAP, HAAO, ICA1L, PLEKHG1, SH3PXD2A, TRIM47
